Source: Rummagene, which extracts columns of genes from supplementary tables. Genes are given as human symbols even where the study used another organism, and not in the table's order.

Genes (76): ABR, AP4E1, AUP1, BCR, BMPR2, BRIX1, CAB39, CACUL1, CCNY, CD2AP, CDC37L1, COPB1, CWF19L1, CYTH3, DDX3Y, DENR, DERL2, DNAJA1, DNAJC25, DPAGT1, DYNC1H1, EEF1D, EIF3E, ENOPH1, FXR1, GLCE, GPAA1, GPN1, GSR, GSTCD, HDLBP, HMGCS1, HPS3, MARCHF5, MARCKS, MED16, MED4, MTAP, NDUFAF4, NLN, PARVB, PDF, PMM1, PPP2R1B, PSMD2, PWP2, RAB22A, RAB3B, RFT1, RNF13, RPL29, RPS27A, RPS9, RTN4IP1, SEC62, SETD7, SGCE, SH2B1, SLC38A7, SQLE, STOM, STX2, TIMMDC1, TM2D1, TMED3, TMEM106B, TMEM192, TMEM63A, TMX3, TOMM34, TRAPPC10, TRIM32, UBE2M, VAMP3, VPS29, WIPI1
Column: 41591_2023_2401_MOESM1_ESM.pdf-76-Gene_names
Caption: ultra-rapid WGS cohort (n = 290), compared to previous ultra-rapid ES cohort (n = **1**)  Supplementary Tables 1–5

Genes (78): ABHD11, ADI1, AGPAT3, ANKMY2, APOBEC3C, ARHGAP29, BPNT1, BROX, C1orf198, CALHM2, CC2D1B, CENPC, COMMD3, COPA, COPG1, DDAH2, EBNA1BP2, EIF3I, EMG1, ENG, FCHSD2, FHIP2A, FLOT1, FNBP1, FSTL1, GFUS, GOLGA7, GSPT1, ITSN2, LMAN1, LYAR, MAT2A, MGMT, MKRN2, MLF2, MTMR6, NECTIN2, NIPSNAP3A, NOSIP, ORC3, OXSR1, PDCD11, PDXK, PDZD8, PPIA, PTPN11, RAB6A, RABGAP1L, RBM42, RBX1, RIC1, RIT1, RP2, RPL7L1, RPS10, RPS16, SIDT2, SIRT5, SLC35B1, SRSF10, STRIP1, TFE3, TMCO1, TMPPE, TOR1A, TOX4, TPRN, TRMT2A, TSC2, UTP14A, VPS26A, VPS33A, VPS39, WBP4, WDR55, YBX1, ZC3HAV1, ZNF593
Column: 41591_2023_2401_MOESM1_ESM.pdf-77-Gene_names
Caption: ultra-rapid WGS cohort (n = 290), compared to previous ultra-rapid ES cohort (n = **1**)  Supplementary Tables 1–5

Genes (78): ACBD5, AFTPH, ANKS1A, AP1M1, AP3M1, ARHGAP10, ARHGAP31, ARHGEF10L, ASAP1, ATP2B1, BCL9L, C1QBP, CARHSP1, CHFR, CSTF2T, CUL5, CXorf38, DBNL, DCTN2, DDX5, DDX54, DYNLT1, EXOSC8, EXOSC9, FAM91A1, GALE, GEMIN4, GMPPA, IRGQ, LAMP1, LETM1, LIG4, LRWD1, MARK3, MCM3, MEAK7, MIMS2, MIX23, MOGS, MTX1, NHEJ1, NOP16, NOP9, NPRL3, NSFL1C, OSBPL11, PACS2, PAFAH1B3, PDGFRA, PGK1, PIK3R4, PIP4P1, PKM, PMM2, RAB1A, RABEP2, RAF1, RPL13A, RPL35, RTCA, SCYL1, SLC25A22, SLC25A24, SMAP1, SPAG7, SUGP1, TBC1D13, TP53I3, TRAF3, TRAPPC9, TSC22D1, TSN, TTLL12, TUBB, VAV2, VCP, WDFY1, WDR36
Column: 41591_2023_2401_MOESM1_ESM.pdf-78-Gene_names
Caption: ultra-rapid WGS cohort (n = 290), compared to previous ultra-rapid ES cohort (n = **1**)  Supplementary Tables 1–5

Genes (77): ASPH, ATP2B4, ATP5F1B, ATP6AP2, C1orf52, CCDC43, CENPE, CIAPIN1, COPS8, DCAF6, DECR2, DTD1, DUSP14, EDEM3, EIF2AK4, EMC4, EMC7, EML1, ERCC6L, GALNT2, GSK3A, GSTM3, GSTP1, HADHA, HEATR6, IRF2, ITM2C, KLC1, LNPK, LPGAT1, MAP1S, MAPK3, MCM6, MCM7, MGLL, MMAA, MRPL57, NDUFA8, NIBAN2, NSUN5, NT5C3B, NUDCD2, PEX13, PGM1, PGRMC2, PIGK, PJA2, PLCD3, PML, RAB9A, RCN1, RCOR1, RELA, RNF214, RPAP1, RPAP3, RPP40, RRP15, SEC23A, SEC24C, SFSWAP, SHOC2, SLC1A5, SNTA1, SNX3, SPART, SRC, STX16, TCAF1, TCEAL3, TM9SF2, TRIM65, TWF1, UBE3A, USP19, VAMP7, VEZF1
Column: 41591_2023_2401_MOESM1_ESM.pdf-79-Gene_names
Caption: ultra-rapid WGS cohort (n = 290), compared to previous ultra-rapid ES cohort (n = **1**)  Supplementary Tables 1–5

Genes (77): ABAT, ACTR10, ARHGEF7, ATP6V0A2, ATP6V1B2, BCKDK, BLOC1S3, BPNT2, C1GALT1C1, CAPZA2, DNAJA2, DPF2, DPP9, DUSP23, EDF1, EEF1E1, EEF2, EIF2B2, ERMP1, EXOC4, FN1, GAPVD1, GLTP, GTF2B, HEXIM1, ITCH, JUND, KDELR3, KRIT1, KTI12, LRPPRC, LRRC57, MAN2A2, MIMS1, MINDY3, NAA50, NAXD, NDE1, NIT2, NLE1, NPM1, NT5C2, PHLDB1, PIGT, PIH1D1, PIK3C2A, PLAUR, PLSCR3, POLD3, PRRC2C, PTMA, PTP4A2, RAB14, REEP5, REPS1, RPL11, RPL34, RPS18, RPS23, RPTOR, SACM1L, SASH1, SEC61A1, SMARCD3, SPOUT1, TFB1M, TICAM2, TRIO, TTC27, TUBA1A, UBXN8, VPS41, WDR74, XRCC4, YKT6, ZEB2, ZFAND1
Column: 41591_2023_2401_MOESM1_ESM.pdf-80-Gene_names
Caption: ultra-rapid WGS cohort (n = 290), compared to previous ultra-rapid ES cohort (n = **1**)  Supplementary Tables 1–5

Genes (78): ABCD1, ACBD3, ACOT13, AIFM2, AKT1, ATAD1, B4GALT1, BRD1, C2CD2, CAMSAP1, CAV1, CLPP, CMAS, CNN3, CTPS2, CYRIB, DCK, DCTN6, DCUN1D3, DIP2A, DTWD1, EIF1AX, EIF4G3, ELOA, ELP5, ERLIN1, ETF1, EXOC6B, FLOT2, GCC1, GFM2, GNS, GOLT1B, GPSM1, IFRD1, KIF2A, LAMTOR4, LCMT2, LPIN3, LTV1, M6PR, MAP1B, MED25, MFGE8, MGAT2, MRPL20, NAA35, NEMF, NFS1, NOC4L, NOL6, NTMT1, PDCD6IP, PHACTR2, PLEC, POMT2, PRKAR2A, PSMB6, PSMC4, RBM14, RCL1, RMDN3, RNF113A, RPL31, RPL37A, RPLP0, RPS14, SAP30, SEC31A, SPAST, TAGLN, TMF1, TRAPPC13, VPS53, WAC, WDR13, ZC2HC1A, ZNF800
Column: 41591_2023_2401_MOESM1_ESM.pdf-81-Gene_names
Caption: ultra-rapid WGS cohort (n = 290), compared to previous ultra-rapid ES cohort (n = **1**)  Supplementary Tables 1–5

Genes (78): AFF4, AKT2, ALG5, ANAPC2, ANKRD17, AP2A1, ARFIP1, CAST, CCT6A, CEBPZ, CHM, CHORDC1, CHSY1, COMMD1, COPB2, DDX59, DENND10, DENND5A, DNAJC11, DOK1, EMC8, EVI5L, FTSJ1, IGF2BP2, INF2, ISY1, JMY, KIF5B, KRR1, LIPA, LRRC14, LSM14A, MAGI1, MAN1B1, MANF, MAP4K3, MORC3, MSI2, MT2A, MTDH, MYO10, NAA10, NAV1, NHERF1, NOP2, OPTN, OXSM, PCNT, PIGG, PIK3CA, PPME1, PRKAG1, PRKD1, PSMD11, PTPN9, PUM3, RABL6, RHEB, RMDN2, RPIA, RPL22, RPL23A, RPL7A, RPS7, SEC61G, SLC16A3, SLC25A19, SLC39A10, SORD, SREK1, STRADA, TIMM50, TM9SF4, TUBB2B, UEVLD, UFSP2, USP15, VWA8
Column: 41591_2023_2401_MOESM1_ESM.pdf-82-Gene_names
Caption: ultra-rapid WGS cohort (n = 290), compared to previous ultra-rapid ES cohort (n = **1**)  Supplementary Tables 1–5

Genes (77): ACADVL, AIDA, AK1, AKR1B1, AP3D1, ARID1A, ARIH2, BBS7, CAPN1, CCDC12, CDC42EP1, CFAP20, CKAP5, COPS2, DCUN1D4, DDT, DPCD, EDRF1, EIF3J, EXOC8, FAM114A1, FAU, FBXO38, FNDC3B, G6PD, GDI1, GNA11, GPAT4, HSPA14, HSPA4, KRI1, LONP2, MCM5, MCU, MMGT1, MYO9A, NAA15, NOB1, NPTN, NUBP2, OBSCN, OPA1, OSMR, PAF1, PIP4K2B, POLR2H, POMT1, PPIL4, PRPSAP1, PSMD9, PTPN23, PXDN, QSOX2, RAB4A, RBM28, RIMOC1, RMDN1, RPL12, RPL8, RPS2, SBDS, SSH1, STK25, STK39, STX4, STXBP2, TBPL1, TCP1, THUMPD3, TJAP1, TRIP12, TSPAN14, TTYH3, UPF1, USO1, USP14, WDR59
Column: 41591_2023_2401_MOESM1_ESM.pdf-83-Gene_names
Caption: ultra-rapid WGS cohort (n = 290), compared to previous ultra-rapid ES cohort (n = **1**)  Supplementary Tables 1–5

Genes (78): AARSD1, AP2M1, ARL1, ASAH1, ATIC, ATL2, ATP6V1E1, ATXN2L, B3GLCT, BAP1, BLOC1S6, BMI1, BOLA1, CALR, CBLL1, CCT7, CDK9, CFAP298, CHMP1B, CLIP2, CRELD2, DCAF1, DCPH1, DNAJB5, DNAJC1, EIF3C, FAM120B, GNE, GSPT2, HACL2, HCCS, IKBKB, KIF3A, LDHB, LLPH, LMAN2, LSG1, MAP1A, MCMBP, METTL1, MINPP1, MLH1, MPDZ, MUL1, NAP1L5, NMD3, NME2, NOL7, NTAN1, NUDT1, NUMB, PARK7, PBDC1, PDLIM7, PEBP1, PFN2, PLEKHG4, PSMB1, QNG1, QTRT2, RPL10A, RPL18, RPN1, RPN2, RPS11, SLC75A1, SNUPN, SNX17, SPCS2, STIM1, STRAP, STT3B, TRUB1, UBE2L3, UBE3B, UBR3, VMP1, ZMAT3
Column: 41591_2023_2401_MOESM1_ESM.pdf-84-Gene_names
Caption: ultra-rapid WGS cohort (n = 290), compared to previous ultra-rapid ES cohort (n = **1**)  Supplementary Tables 1–5

Genes (78): ACO1, ACO2, ACY1, ADSL, AHSA1, ANPEP, BIRC2, BZW1, C2CD5, CAPN7, CDC27, CDC42EP4, CHCHD3, CHST14, CNDP2, COG6, CRLF3, CUL7, CUX1, DDOST, DHX16, EDC3, EFL1, EFR3A, ENDOD1, FNTB, FYTTD1, GALNS, GIT2, GNL3L, IMPA1, LIMS1, MACO1, MIA2, MRPL48, MYCBP2, NOLC1, NR2F2, NSMCE1, OXA1L, P4HA1, PDIA5, PEX10, PLS3, POGK, PPIL2, PPP1R13L, PRDX4, PRPSAP2, PSMD7, PYROXD1, RAB10, RAB18, RAB3GAP2, RDX, RPL35A, RPS3, SAR1A, SCAMP1, SEPTIN2, SMARCD2, SMYD5, TIMM21, TNS1, TPD52L2, TRAPPC2L, TRMT61A, TUBGCP6, UBA6, URB1, VDAC1, VPS45, VRK1, WDR7, WDTC1, WRNIP1, YTHDF3, ZNF281
Column: 41591_2023_2401_MOESM1_ESM.pdf-85-Gene_names
Caption: ultra-rapid WGS cohort (n = 290), compared to previous ultra-rapid ES cohort (n = **1**)  Supplementary Tables 1–5

Genes (78): AGPAT1, ALG12, ASL, ATP5F1A, BET1L, CBFB, CCDC93, CDC42, CIAO3, CIBAR1, DDX55, DOCK9, EMP3, ERCC3, ERO1B, EXOSC3, FKBP1A, FNBP4, FNDC3A, GATB, GCLM, GNPTAB, GOLGA5, GSTM2, GTF2H4, GTPBP10, HYOU1, IBA57, LCMT1, LRRC47, LTA4H, MAP3K7, MAP4, MAPK1, ME3, MLKL, MRPS28, MT-CO3, MVB12A, MYH10, MYO18A, NPR2, NUDT3, OSBPL9, P4HTM, PDLIM2, PIGO, PIGS, POLR3C, PTGR1, RAP1B, RNF34, RNF7, SEPHS2, SH3GLB1, SIRT6, SLC25A6, SNX29, SYPL1, TARS2, TIMM22, TKT, TMEM109, TMEM259, TOE1, TTI2, TULP3, TXNDC5, URI1, USP24, USP5, VPS50, WDR3, WDR43, YTHDC1, ZC3H14, ZCCHC8, ZNF787
Column: 41591_2023_2401_MOESM1_ESM.pdf-86-Gene_names
Caption: ultra-rapid WGS cohort (n = 290), compared to previous ultra-rapid ES cohort (n = **1**)  Supplementary Tables 1–5

Genes (78): ABCF2, ACSL1, ACSS2, ACTN1, AFG2A, ARCN1, ARMC6, ARMCX3, ATP5F1C, BRAT1, BYSL, CD276, CDC42EP3, CHMP4B, CIRBP, CNOT10, COG8, COIL, CWC27, DAPK3, DCTN4, DOCK7, DPM1, DRG1, DTNBP1, ECSIT, FZD7, GPX7, HECTD3, HFE, HMOX2, KLHL12, LIN7C, LPCAT3, LUZP1, MAP1LC3A, MCM4, MLEC, MLYCD, MOSPD2, MRPL14, MTPAP, NOMO1, NPEPL1, PLCG1, PLPP1, PPM1G, PRCC, PSD3, PSMD13, PSMD3, PSMD8, PUF60, PYGM, RAB3GAP1, RBBP6, RBM12B, RBMXL1, RGP1, RNF2, RPL5, RPS25, RPS8, SCRN3, SEPTIN9, SLC25A20, SLC2A3, SLC41A3, SLC44A1, SLU7, SNX27, SUGT1, SURF6, TBC1D17, TBC1D23, TBCB, TPP1, TRAPPC4
Column: 41591_2023_2401_MOESM1_ESM.pdf-87-Gene_names
Caption: ultra-rapid WGS cohort (n = 290), compared to previous ultra-rapid ES cohort (n = **1**)  Supplementary Tables 1–5

Genes (78): ACBD6, ACTN4, ADA, ADPRS, AK5, AKAP8, ARAF, B3GALT6, BMPER, BOP1, CAMK1, CAPZB, CCT8, CLPX, COMMD10, CTNNA1, DDX24, DPP7, EEA1, EMC10, FAM50A, FKBP2, FKBP7, GALNT10, GMPR2, GOLGA2, GOLGA3, GXYLT1, HDHD3, HOOK3, KIRREL1, MECP2, METTL14, MSMO1, MTFR1L, MTM1, NCOR2, NDUFA6, NDUFS4, NFKB2, P4HB, PITPNA, PPFIA1, PPFIBP1, PPIF, PREB, PRKD2, PRMT7, PRRC1, PSMC2, PTPRK, PURA, RABEPK, RNF31, RPF2, RPS19, RPS20, RPS3A, RPS4X, SAMD4B, SCFD1, SDF2, SDF4, SH3KBP1, STX17, TASOR, TEFM, TP53BP1, TRIP11, TRIP4, TRMT11, UBE2G1, UBR5, USP40, VARS1, VPS18, XIAP, YES1
Column: 41591_2023_2401_MOESM1_ESM.pdf-88-Gene_names
Caption: ultra-rapid WGS cohort (n = 290), compared to previous ultra-rapid ES cohort (n = **1**)  Supplementary Tables 1–5

Genes (78): ABCC10, ACAP2, ACOT7, ADAM10, ALG6, ARF6, ARHGEF12, ARPC2, ASAP2, ATXN1, BKGD, CARD19, CASP6, CCNH, CCT4, COMMD2, CPT1A, CRK, CSNK2A2, DAD1, DCAF7, DLGAP4, DNAJB2, DNM2, DPY19L4, ECE1, EIF3H, EIF4ENIF1, EIF5B, ENTPD6, FIBP, FRG1, FUNDC2, GCN1, GSS, GTF2E1, HNRNPA1, IQGAP1, KPNA4, LAP3, LMBR1, LUC7L3, LYST, MEPCE, MLST8, NCDN, NDUFS3, NEK7, OS9, OSBPL8, PARVA, PDIA3, PFKM, PNPO, PPAT, PPP4R1, PPP6R3, RBMX2, RPL17, RPL26, RRP12, RSF1, SEPTIN5, SIPA1, SOAT1, SPHK2, SSR3, SYVN1, TAOK3, TBL2, THG1L, VDR, VPS16, VPS35, WASHC2A, YWHAB, ZC3H15, ZYG11B
Column: 41591_2023_2401_MOESM1_ESM.pdf-89-Gene_names
Caption: ultra-rapid WGS cohort (n = 290), compared to previous ultra-rapid ES cohort (n = **1**)  Supplementary Tables 1–5

Genes (78): ACSL4, ACTR8, AGFG1, ALG1, APAF1, ATG4B, BCS1L, BOLA3, C2orf76, CACTIN, CCT2, CDK11B, CDK2, CLN3, CNBP, COL1A2, CTSF, DAXX, EIF2AK2, EMC6, EPS15, ERP29, FAF2, FERRY3, FNBP1L, GET3, GLUD1, HADHB, HLCS, HSPB1, ITSN1, KIF13A, KIN, MFN1, MICU2, MON2, MRPL47, MRPS14, NAT10, NHERF2, NIFK, NME7, NRBP2, NUB1, OSBPL2, PDCD2L, PDHX, PDXDC1, PGPEP1, PLXNA1, PMPCA, POLR2C, PPP2R5E, PRDX2, PSMB7, PSMC1, PSMD4, RALB, RARS2, RBCK1, RIPK1, RNF14, RPL23, RPL4, RPS26, RWDD2B, SEC24D, SKIC8, SLC30A9, THOP1, TRAPPC1, TRIM56, TRMT6, TSEN34, VPS33B, XPNPEP1, ZDHHC13, ZFYVE1
Column: 41591_2023_2401_MOESM1_ESM.pdf-90-Gene_names
Caption: ultra-rapid WGS cohort (n = 290), compared to previous ultra-rapid ES cohort (n = **1**)  Supplementary Tables 1–5

Genes (77): ASCC3, ATG101, BORCS5, C17orf75, CCDC22, CDC23, CDC73, COG2, CSNK2B, CYBC1, CYP51A1, DDRGK1, DDX41, EIF2A, EIF2B4, EPN1, ETFDH, EXOC5, FBXO22, FCHO2, FUBP3, GNA13, HMG20A, HPS6, HSD17B12, IQSEC1, LTN1, MBD2, MFN2, MICALL1, MRPL15, MRPL19, MSH6, MTOR, MYD88, NF1, PCYT1A, PDCL, PES1, PEX1, PEX16, PFN1, PGAM1, POLR2G, POR, PPIG, PPP1R10, PSMD1, QPCTL, RAB1B, RALA, RIOK2, RPL14, RPS27L, RSU1, SERPINB1, SKIC3, SLC12A9, SMG8, SNX7, SPEN, SRSF11, STAT3, STT3A, TBC1D9B, TELO2, TMEM161A, TRIM26, TRRAP, UBFD1, UGDH, UNC93B1, UQCRFS1, VCL, VIPAS39, ZNF622, ZSWIM8
Column: 41591_2023_2401_MOESM1_ESM.pdf-91-Gene_names
Caption: ultra-rapid WGS cohort (n = 290), compared to previous ultra-rapid ES cohort (n = **1**)  Supplementary Tables 1–5

Genes (78): AARS2, ACP2, ACTR1B, ADISSP, AKR1C1, APOO, ARFGAP3, ATG3, ATRN, ATXN10, BGN, C19orf53, CALCOCO2, CAPN5, CCDC91, CD151, CHCHD6, CLASP2, CNRIP1, COASY, DDX1, DHX32, DMAP1, DNASE2, EIF2B1, ELAVL1, EMC3, ENO2, EPB41, EPB41L1, FAHD1, FAM193A, FER, GET4, GHITM, GIGYF2, GORASP1, GRK2, GRPEL1, GTF2E2, GTPBP4, ITFG2, KDM3B, KPNA1, MAK16, MEMO1, MTMR9, NAGLU, NDUFA9, NFXL1, NOC3L, NUCB1, PARD3, PCMT1, PGGT1B, PPP1CB, PRKACB, PRMT1, PSMA2, PSMC5, PSMD12, RAB27A, RAB2A, RABL3, RBM15B, RPS21, SELENOF, SLC38A12, SMAP2, SMARCB1, SNX8, TRAM2, TRAPPC11, TRNT1, TUBA4A, UNC13B, WDR18, ZNF428
Column: 41591_2023_2401_MOESM1_ESM.pdf-92-Gene_names
Caption: ultra-rapid WGS cohort (n = 290), compared to previous ultra-rapid ES cohort (n = **1**)  Supplementary Tables 1–5

Genes (78): ABCE1, ADAM9, AGA, ANAPC7, ARFGAP1, ARHGAP5, C11orf68, CDK5, CGGBP1, CRKL, DAB2IP, DHX29, DLST, DPY19L1, EIF3A, EMC2, EPN2, FABP5, FLAD1, GLT8D1, GOLGB1, HSPA9, IFT140, IMPACT, IST1, KARS1, MAPRE2, MBLAC2, ME2, MED19, METTL5, MIA3, MOCS3, MT-CO2, MTMR2, MYH9, NAP1L4, NDUFA11, NDUFB6, NDUFS6, NGDN, NPHP3, NRF1, OSTF1, PARD3B, PIK3C3, PIP4K2A, PLAA, PSMB4, PSMG1, PTPN2, RAB34, RASA3, RETREG3, RHOT1, RNF20, RNPS1, RPL15, RRAS2, SDF2L1, SEC23IP, SEPTIN7, SLC35A3, SLC66A2, SMARCA2, SRP68, STRN, TGFBRAP1, TOR1AIP1, TRIM3, TUSC3, TXNIP, UBR7, VHL, VPS4B, WDR26, YIF1A, ZNFX1
Column: 41591_2023_2401_MOESM1_ESM.pdf-93-Gene_names
Caption: ultra-rapid WGS cohort (n = 290), compared to previous ultra-rapid ES cohort (n = **1**)  Supplementary Tables 1–5

Genes (78): ABCB10, ABL2, AGPAT2, AHCYL2, ARFGEF2, ARIH1, ASCC1, ATP1A1, BCAS3, BLOC1S5, BNIP2, CACYBP, CCS, CHMP5, CLTA, CNOT7, COG7, DDX50, DGKZ, ELMO2, ENO1, EPM2AIP1, ERF, EXOSC2, FDPS, FNTA, GALNT5, GDI2, GIT1, GNAQ, HDGFL2, HEXA, HINT3, IDE, IPO13, ISOC1, KPNA3, LPIN1, MAGT1, MAN2A1, MBNL1, MCUR1, MED12, MRPL22, MT-ND5, MTRES1, NLRX1, NUCB2, OGT, PARP10, PARP4, PRKAA1, PRKAR2B, PSPC1, PWP1, RHOQ, RPE, SEPTIN6, SLC27A4, SMARCE1, SOS1, STX5, TERF2, TK2, TMED10, TMEM237, TNPO1, TRADD, TST, UBL3, UBR1, VAPA, VEZT, VPS11, VPS51, XRN2, YAF2, ZC3H18
Column: 41591_2023_2401_MOESM1_ESM.pdf-94-Gene_names
Caption: ultra-rapid WGS cohort (n = 290), compared to previous ultra-rapid ES cohort (n = **1**)  Supplementary Tables 1–5

Genes (77): ACTR2, ANTXR2, ATP5IF1, CBR1, CC2D1A, CCDC124, CCDC88A, CCT5, CEP43, CHERP, COPS5, CORO1C, CSRP1, CTNND1, CWC15, DDX18, DEGS1, ECPAS, EML3, FAF1, FBXO11, FBXO30, FKBP8, GEMIN5, HS1BP3, IMMT, ITPRIP, KLC4, METTL16, MIPEP, MRPL40, NDRG3, OXR1, PARL, PCBP2, PHPT1, PNISR, PNPLA8, POLDIP2, PPP1R12A, PRKCI, PSMA6, PSMA7, PSME3, PSMG3, PTBP2, RAB34, RAB35, RBM4B, RHOG, RPL21, RPP30, SACK1G, SAMD1, SCPEP1, SLIRP, SMC2, SNRNP27, SNX6, SRM, STAT1, STIP1, TAB1, TBCK, THOC1, TMED9, TRIM38, TRMT112, TTC1, UBE2R2, VCPIP1, VPS26C, WBP2, WDR11, YTHDF1, YWHAE, ZFPL1
Column: 41591_2023_2401_MOESM1_ESM.pdf-95-Gene_names
Caption: ultra-rapid WGS cohort (n = 290), compared to previous ultra-rapid ES cohort (n = **1**)  Supplementary Tables 1–5

Genes (78): AGO1, ANXA6, AP2B1, ARID1B, ARID2, ARMH3, ASCC2, BCL7B, BZW2, CAVIN3, CMTM3, CPS1, CPSF7, DCTN1, DES, DLD, ECI1, EIF2B3, EIF4E2, EIF5A, ERO1A, FAM120C, FBXL18, FIP1L1, GFM1, GLMN, GMPPB, GOLGA1, GPI, IDH3B, IFT27, INPP5A, KCNK2, LARP7, MAP3K4, MARS1, MRPS27, MRPS34, MTMR1, MTMR10, MTX2, MYO6, NCKAP1, NSA2, OGA, PAIP1, PAK4, PDK1, PEX5, PITHD1, PPP1CA, PPP2R3A, PSMA1, PYGB, RANBP9, RBM3, RBMS1, RDH14, REEP3, RPL18A, RUFY2, SPRYD4, SRP54, SRSF9, SUCLA2, SYNJ2BP, TBC1D22A, TIGAR, TMEM63B, TPP2, TRAPPC12, TSLIG3A, TUBB4B, UBXN4, UQCRB, USP47, XRCC1, ZC3HAV1L
Column: 41591_2023_2401_MOESM1_ESM.pdf-96-Gene_names
Caption: ultra-rapid WGS cohort (n = 290), compared to previous ultra-rapid ES cohort (n = **1**)  Supplementary Tables 1–5

Genes (78): ABCB7, ABCF1, ACTR3, AHSG, AKAP12, ARL6IP5, ARPC4, ATG9A, ATL3, BOD1L1, CAP1, CDC37, CFAP410, CNN2, CNOT11, COX4I1, CYBRD1, CZIB, DNAJC13, DNAJC7, DPH1, DUSP12, EIF3K, EMILIN1, ESYT2, FARSB, G3BP1, GLS, GLT8D2, GMPS, GPALPP1, GPKOW, GTF2F2, GYS1, HDDC2, HSD17B4, IDI1, IRF3, KPNA6, LRRC40, MAPKAPK2, MED23, MRPL46, MRPS16, MT-CO1, NDST1, PANK4, PREPL, PSMC6, PSME1, PTBP1, PUM1, RBM12, RNF121, RNF167, RPL13, RPL3, SAP30BP, SCRIB, SDE2, SEC22B, SENP3, SETD1A, SETDB1, SLC6A6, SMC4, SPIN1, SRPRA, STOML2, TBC1D2B, TMX4, TOMM70, TPM1, TTL, UBA1, UBP1, UGGT1, UTP23
Column: 41591_2023_2401_MOESM1_ESM.pdf-97-Gene_names
Caption: ultra-rapid WGS cohort (n = 290), compared to previous ultra-rapid ES cohort (n = **1**)  Supplementary Tables 1–5

Genes (77): ABCD3, AFG2B, AGO3, AHNAK, AKAP8L, ALDH18A1, ANAPC4, ARHGEF1, ARMC1, BSG, BTF3L4, C11orf98, CD2BP2, CD55, CEP41, CHLSN, CMBL, COPS6, COQ9, CSE1L, DHX57, DNM1L, FAR1, FOXK1, FRMD4A, GLB1, GOLPH3, HACD2, HARS1, HTATSF1, ICMT, KNTC1, LACTB, LIX1L, LRPAP1, MAIP1, MAPK9, MBD1, MCM2, MESD, MRPL13, MRPL9, MYO1C, NAA16, NHLRC2, NOL10, NOL9, NVL, OSBP, PAFAH1B1, POLD1, PSMA4, PSMD6, RAB12, RPL10, RPL19, RPRD1A, RSL1D1, SCFD2, SF1, SKIC2, SRP72, SRSF6, TBC1D20, TBK1, TEX264, TIPRL, TMEM165, TRIP6, TUBGCP2, UBE2F, UBE4A, UPF3B, WDFY2, WDR75, YTHDC2, ZC3H4
Column: 41591_2023_2401_MOESM1_ESM.pdf-98-Gene_names
Caption: ultra-rapid WGS cohort (n = 290), compared to previous ultra-rapid ES cohort (n = **1**)  Supplementary Tables 1–5

Genes (78): AGK, AOX1, AP1B1, AP2A2, ARF1, CD109, CD82, CISD2, CLPB, COX20, CRTAP, DDX27, DDX6, DHCR7, DHX40, DIPK2A, DNTTIP1, EBF1, EIF2B5, ERI1, EXD2, FN3K, FRMD6, GALK2, GALT, GOT1, GTF2H1, GTF3C5, HDAC7, HNRNPH3, HSPA12A, IK, IPO5, KCTD18, MGST3, MOB4, MRPL32, MYBBP1A, NIF3L1, NIP7, NMRK1, NR2C2, OGFOD3, OGFR, PFKFB2, PHIP, PNKP, POLDIP3, POP4, PRMT5, PSMA3, PSMB2, RAB8A, RABEP1, RBFOX2, RBM4, RO60, RPS17, RPUSD2, RTRAF, RUVBL1, SEC22A, SEC63, SLC25A15, SLC9D1, SPATS2, STARD10, STUB1, SUPT6H, TALDO1, TEX10, TFAM, TM9SF1, TMEM126A, TTI1, UBE2D2, ZNF638, ZZEF1
Column: 41591_2023_2401_MOESM1_ESM.pdf-99-Gene_names
Caption: ultra-rapid WGS cohort (n = 290), compared to previous ultra-rapid ES cohort (n = **1**)  Supplementary Tables 1–5

Genes (78): APPBP2, ARHGEF6, BIRC6, BLVRB, CCDC6, CCT3, CFL2, COG4, COPS7A, CREBBP, CTDP1, CTIF, DPH5, DST, EPHX1, ERC1, FH, FKBP9, GFER, GGPS1, GTF2H3, HMGN1, HSDL2, IPO11, IRS1, JAM3, KDSR, KPNA5, KTN1, LANCL2, LNPEP, MAD1L1, METTL2B, METTL3, MOB2, MRPL27, MSTO1, NCOR1, NIBAN1, NUDT21, ODR4, PARS2, PHB1, PNN, PPP3CA, PTPA, PURB, RARS1, RB1CC1, RBBP9, RFC4, RFX1, RGS10, ROCK2, RPS15A, SCAF11, SEC14L2, SFXN1, SPHK1, SRRM2, SRSF2, SRSF7, STAMBP, SYNCRIP, TDP1, TMTC3, TRAPPC8, TRIM33, TRIM47, TRMT10C, TTC21B, TXNDC17, USP13, USP16, VPS35L, WASHC2C, YLPM1, ZNF326
Column: 41591_2023_2401_MOESM1_ESM.pdf-100-Gene_names
Caption: ultra-rapid WGS cohort (n = 290), compared to previous ultra-rapid ES cohort (n = **1**)  Supplementary Tables 1–5

Genes (77): AMPD2, ANAPC1, ANKHD1, AP1G1, AP5Z1, ARL6IP4, ASPSCR1, ATE1, BRD8, CDC40, CDC42BPB, COG1, CSK, CSNK1A1, DCUN1D5, DDX19A, DDX31, DYM, EIF3B, EIF4G2, ESD, FBXO6, GTF2F1, HK1, HSD17B11, INPP4A, IWS1, KATNA1, KIAA2013, KPNB1, LACTB2, LEMD2, LGALS1, LRCH3, LRRC59, MAN2B2, MLLT1, MTMR14, NAAA, NDUFS5, NUBP1, OLA1, PDS5A, PITPNB, PMPCB, POFUT1, POLR2A, PRKAB1, PRPF3, PRXL2B, PSMB3, PTGES2, PTPRS, RANBP3, RBM33, RNPEP, RPL36, RRAGA, RWDD1, SLC67A1, SMARCC2, SNRNP70, SNRPB2, SNX15, SPPL2B, SRP9, STX10, TBCE, TLN1, TMEM87A, TMX1, TSSC4, UBTD2, UMPS, UQCC1, UROS, XPO4
Column: 41591_2023_2401_MOESM1_ESM.pdf-101-Gene_names
Caption: ultra-rapid WGS cohort (n = 290), compared to previous ultra-rapid ES cohort (n = **1**)  Supplementary Tables 1–5

Genes (77): AP2S1, ARFGEF1, ARMC10, ATP6V1G1, CHD2, CST3, CTR9, CYFIP1, DHX15, DNAAF10, DNAJC17, EIF2D, EIF2S2, EXOSC10, EXOSC4, FBXL8, FECH, FKBP15, FLNB, GATD1, GBF1, GOSR2, GTPBP2, HSPBP1, ILF2, INTS13, IPO8, ISCU, LARP1B, LAS1L, LHPP, MCL1, MED27, MRPL2, NANS, NEDD4, NKTR, NOTCH2, NSUN4, NT5DC2, NUDT9, OTUD6B, PCM1, PDAP1, POGLUT1, POLR1A, POLR1B, POP7, PPIB, PPP1R9B, PSMC3, PYCR3, QARS1, RAB3D, RAN, RFC3, RNF149, RPL36A, RRP9, RUVBL2, SEC14L1, SERBP1, SNX1, SUFU, THUMPD1, TMOD3, TOP1, TRIM25, UBE2K, UBE2Z, UBXN1, UFL1, USE1, USP8, VASP, WASHC4, ZNF598
Column: 41591_2023_2401_MOESM1_ESM.pdf-102-Gene_names
Caption: ultra-rapid WGS cohort (n = 290), compared to previous ultra-rapid ES cohort (n = **1**)  Supplementary Tables 1–5

Paper: PMC10353936 (part 2 of 3)
